Paper: PMC6212417
Source: Rummagene, which extracts columns of genes from supplementary tables. Genes are given as human symbols even where the study used another organism, and not in the table's order.

Column: 41388_2018_367_MOESM1_ESM.docx-1-miR-106b-5p
Caption: tumors into four subtypes: luminal, p53-like, Basal, and Class IV (Fig. 1a, Supplementary Table **S1**)  supplementary materials
Genes (28): AHNAK BNC2 CASP2 CNN1 CYBRD1 DPYSL2 GPC6 KIF26B LASP1 LIMK1 MBD5 MEX3D NIBAN1 NTN1 PAM PSD PTGER3 PTPRD RPS6KA4 SMAD7 SMOC2 STX6 TGFB1I1 THRA TNS1 TSHZ3 ZBTB47 ZFPM2

Column: 41388_2018_367_MOESM1_ESM.docx-1-miR-532-3p
Caption: tumors into four subtypes: luminal, p53-like, Basal, and Class IV (Fig. 1a, Supplementary Table **S1**)  supplementary materials
Genes (15): DDOST DES FAM110D MSRB3 NDC1 NFIX NRXN2 NXPH3 PTGER3 PTGIS SLC2A4 SYNM TBL2 TPM3 ZEB1
